Paper: PMC12231667
Gene lists read by software from the paper's tables and supplementary files (Rummagene). Names were converted to human gene symbols, whatever the organism studied; row order is not kept.

Column: 13065_2025_1552_MOESM1_ESM.pdf-1-S12
Genes (9): RPS16, RPS20, RPS15, RPS17, RPS13, RPS23, RPS19, RPS18, RPS21
